Paper: PMC5378639
Gene lists read by software from the paper's tables and supplementary files (Rummagene). Names were converted to human gene symbols, whatever the organism studied; row order is not kept.

Column: v1.xml-Table_2-Gene
Genes (6): ADH1A ADH5 ADHFE1 ADORA1 ALDH1A2 SLC6A3
